Source: Rummagene, which extracts columns of genes from supplementary tables. Genes are given as human symbols even where the study used another organism, and not in the table's order.

Genes (5): APOE, ABCC9, KCNMB2, TMEM106B, GRN
Column: 401_2022_Article_2416.nxml--Gene_SNP_ID

Paper: PMC9038848
